Source: Rummagene, which extracts columns of genes from supplementary tables. Genes are given as human symbols even where the study used another organism, and not in the table's order.

Genes (92): ACTA1, ACTG1, BCLAF1, CAPZA1, CD8B, CDC27, CDC45, DAP3, DDX17, DDX3X, DDX5, DHX15, DHX9, EFTUD2, ELL, GINS1, GINS2, GINS3, GINS4, H3-4, H4C1, HDAC1, HDX, HNRNPC, HNRNPD, HNRNPH2, HNRNPK, HNRNPM, HNRNPR, HNRNPU, HOXD13, HSPA1L, HSPA5, HSPA8, HSPA9, INTS10, INTS11, INTS12, INTS2, INTS4, INTS6, INTS8, KIF11, MATR3, MCM10, MCM2, MCM3, MCM4, MCM5, MCM6, MCM7, MRPS35, NPM1, PARP1, POLR2B, POLR2C, PRKDC, PRMT1, PRMT5, PRPF8, RBM10, RBM14, RBM39, RECQL4, RIF1, RIOX2, SATB1, SATB2, SCRIB, SF3A1, SF3A3, SF3B1, SF3B3, SNRNP200, SPIN1, SPIN2A, SPINDOC, SRRT, SRSF3, STK38, SUN2, SUPT5H, SYNCRIP, TARDBP, THRAP3, TIMM50, TIPIN, TUBB, U2SURP, UBE2O, WDR77, ZBTB24
Column: 41467_2023_36968_MOESM4_ESM.xlsx-Sheet1-Gene_Symbol
Caption: in mass spectrometry analyses of FLAG-RECQ4 complexes purified from human cell extracts (Supplementary Data **2**)  Supplementary Data 2

Genes (373): AARS1, ABCF1, ACLY, ACO1, ACSL1, ACTA2, ACTBL2, ACTG1, ACTL6A, ADAR, ADD1, ADH1A, ADH7, AGL, AHCY, AKAP8L, ALPI, ANAPC1, ANAPC2, ANAPC4, ANAPC7, ANXA1, AOX1, ARID1A, ASS1, ATIC, ATP1A1, ATP5F1A, ATP5F1B, BCLAF1, BLMH, BUB3, C5orf24, CA6, CAND1, CAPZA1, CAPZB, CBX3, CCAR2, CCT3, CCT5, CDC27, CDC45, CDC5L, CDH2, CDSN, CHAF1A, CHD3, CHD4, CHD5, CHERP, CLTC, CLUH, CMAS, COPA, COPB2, CPNE3, CSAD, CST5, CSTB, CTNND1, DBN1, DDB1, DDX17, DDX21, DDX3Y, DDX42, DDX46, DDX5, DEK, DHCR24, DHX15, DHX9, DIRAS2, DLG1, DMAP1, DNAJA1, DPF2, DPYD, DVL2, EEF1A1, EEF1G, EFTUD2, EIF3A, EIF3C, EIF4A2, EIF4A3, ELAVL1, ELAVL4, ENO1, ENPEP, EP400, FLNA, FUBP3, FUS, GANAB, GAPDH, GATAD2A, GATAD2B, GINS1, GINS3, GLUD1, GOLIM4, GSN, GTF2I, GTF3C1, H1-2, H2AC12, H2BC3, H2BC9, H3C15, H4C1, HBA1, HCFC1, HDAC2, HDLBP, HDX, HNRNPA1, HNRNPA1L2, HNRNPA2B1, HNRNPA3, HNRNPC, HNRNPCL2, HNRNPD, HNRNPDL, HNRNPF, HNRNPH1, HNRNPH2, HNRNPH3, HNRNPK, HNRNPL, HNRNPM, HNRNPR, HNRNPU, HNRNPUL1, HNRNPUL2, HSP90AA1, HSP90AB1, HSP90B1, HSPA1B, HSPA1L, HSPA2, HSPA4, HSPA5, HSPA8, HSPA9, HSPH1, HYOU1, IARS1, IDE, IGF2BP3, ILF2, ILF3, INA, IPO5, IPO7, IQGAP1, IQGAP2, ITGB1, ITGB2, ITIH2, JUN, KHDRBS1, KHSRP, KIF5A, KIF5B, KPNA2, KTN1, L3MBTL2, LDHA, LDLR, LIG3, LMNA, LMNB1, LMNB2, LYZ, MACROH2A1, MAGOH, MAT1A, MATR3, MBD3, MCM10, MCM2, MCM3, MCM4, MCM5, MCM6, MCM7, MDC1, MED16, MED23, MGA, MIA2, MTA1, MTA2, MTHFD1, MTREX, MTTP, MUC5B, MYH9, MYO6, NCBP1, NKRF, NOMO3, NONO, NPM1, NUMA1, NUP62, OGDH, OGT, OPLAH, OXR1, P4HB, PABPC1, PACSIN2, PARP1, PBRM1, PCBP1, PCBP2, PCGF6, PDS5A, PDS5B, PFAS, PGK1, PITRM1, PKLR, PKM, POLE, PPP6R3, PRDX1, PRDX2, PRH1, PRKDC, PRMT5, PRPF19, PRPF31, PRPF6, PRPF8, PRSS3, PSIP1, PSMD1, PSMD2, PTBP1, PUF60, PYGB, PYGL, RAD21, RALY, RANBP2, RANGAP1, RBBP5, RBM10, RBM14, RBM17, RBM39, RBM4, RBMX, RCC2, RECQL4, RFC2, RFC4, RIF1, RING1, RPL27, RPL3, RPS6, RRBP1, RSL1D1, RUVBL1, RUVBL2, SAFB, SAFB2, SART1, SBSN, SCN5A, SCP2, SEC24D, SEC31A, SETD1A, SF3A1, SF3A3, SF3B1, SF3B2, SF3B3, SF3B4, SFPQ, SIN3A, SLC25A3, SLC25A5, SLC38A3, SMARCA1, SMARCA2, SMARCA4, SMARCA5, SMARCB1, SMARCC1, SMARCC2, SMARCD1, SMARCD2, SMARCE1, SMC1A, SMC3, SMR3B, SND1, SNRNP200, SNRPD1, SNRPD3, SNRPE, SON, SPIN1, SPTAN1, SRRM2, SRRT, SRSF1, SRSF3, SRSF6, SRSF7, SRSF8, SRSF9, STAG1, STK38, STRBP, SUGP2, SUPT5H, SYNCRIP, TAF4, TAF4B, TAOK1, TARDBP, TBR1, TFAM, THRAP3, TIMELESS, TLN1, TMPO, TNNT3, TOP1, TP53BP1, TPP2, TRA2A, TRIM28, TUBA1C, TUBB, TUBB2B, TUBB4B, U2SURP, UBA1, UBA52, UROC1, USP10, USP15, USP39, VARS1, VCL, VCP, VDAC2, VIM, VPS72, VTN, VWA8, WDR5, WIZ, XDH, XRCC5, XRCC6, XRN2, YLPM1, ZFR, ZFX, ZMYND8, ZNF326, ZNF638, ZNF687
Column: 41467_2023_36968_MOESM3_ESM.xlsx-Sheet1-Gene_Symbol
Caption: at the replication origin28. We found that components of the pre-RC (e.g., CDC6 and CDT**1**)  Supplementary Data 1

Genes (461): ACIN1, ACTA2, ACTG1, ACTL6A, ADAR, ADNP, AHNAK, AKAP8, AKAP8L, ALDOA, ANAPC1, ANAPC16, ANAPC2, ANAPC4, ANAPC5, ANAPC7, ANXA1, ANXA2, ARID1A, ARID1B, ATAD3A, ATP5F1B, AZGP1, BAG2, BAZ1A, BCAS2, BEND3, BLMH, BNC2, BPIFB2, BPTF, BRCA1, BRD4, BRD7, BRD8, CA6, CALML3, CAPZA1, CAPZB, CAT, CBX1, CBX3, CCAR2, CCT2, CCT3, CCT5, CCT8, CD2BP2, CDC16, CDC23, CDC27, CDC45, CDC5L, CDSN, CEP290, CFL1, CHAF1B, CHD3, CHD4, CHD5, CHTOP, CIRBP, CLSPN, CMAS, CPA4, CPNE1, CPNE3, CPSF1, CPSF2, CPSF3, CRNN, CST1, CST4, CSTB, CSTF1, CSTF3, CTBP1, CTBP2, CWC22, DBN1, DCAF7, DDB1, DDX1, DDX17, DDX21, DDX23, DDX39A, DDX3X, DDX3Y, DDX5, DDX50, DES, DHX15, DHX30, DHX8, DHX9, DLX5, DMBT1, DNAJA1, DNAJA2, DNAJA3, DNMT1, DONSON, DPF2, E2F6, EBF1, EBF3, EEF1A1, EFTUD2, EHMT1, EHMT2, EIF2AK2, EIF4A3, ELAVL1, ELAVL4, ENO1, ENO3, ENTR1, EP400, EXOSC9, FABP5, FBRS, FIP1L1, FLNA, FLNB, FRG1, FUBP1, FUBP3, FUS, GAPDH, GATAD2A, GATAD2B, GINS1, GINS2, GINS3, GINS4, GLYR1, GSN, GTF2I, GTF3C1, GTF3C2, GTF3C3, GTF3C4, H2AC12, H2AZ2, H2BC3, H2BC9, H3C15, H4C1, HAL, HBB, HCFC1, HDAC1, HDAC2, HNRNPA0, HNRNPA1L2, HNRNPA2B1, HNRNPA3, HNRNPAB, HNRNPC, HNRNPCL2, HNRNPD, HNRNPDL, HNRNPF, HNRNPH1, HNRNPH2, HNRNPH3, HNRNPK, HNRNPL, HNRNPM, HNRNPR, HNRNPU, HNRNPUL2, HSP90AA1, HSP90AB1, HSP90B1, HSPA1B, HSPA1L, HSPA5, HSPA8, HSPA9, HSPB1, HTN1, ILF2, ILF3, INA, INTS1, INTS4, KDM1A, KDM2B, KHDRBS1, KHSRP, KMT2B, KPNA2, KPNB1, KRT13, L3MBTL2, LDHA, LIG3, LIMA1, LMNA, LMNB1, LMNB2, LRFN5, LRRC15, LTF, LYZ, MACROH2A1, MAGOH, MATR3, MAX, MBD3, MBTD1, MCM10, MCM2, MCM3, MCM4, MCM5, MCM6, MCM7, MDC1, MECP2, MED16, MED24, MGA, MRPS27, MRPS31, MTA1, MTA2, MTPAP, MTREX, MUC5B, MYBBP1A, MYH9, NCBP1, NIPBL, NKRF, NONO, NPHP4, NPM1, NR2F2, NR3C2, NRF1, NSMCE1, NUDT16L1, NUMA1, P4HB, PARP1, PBRM1, PCBP1, PCBP2, PCGF1, PCGF5, PCGF6, PDS5A, PHF6, PIP, PKM, PNN, PNP, POLA1, POLDIP3, POLE, POLE2, POLE4, PPIB, PPP1CA, PPP2CA, PRB1, PRB2, PRDX2, PRIM1, PRIM2, PRKDC, PRMT1, PRMT5, PRPF19, PRPF31, PRPF40A, PRPF6, PRPF8, PRPH, PRSS2, PRSS3, PSIP1, PSMA6, PSMB1, PSMB3, PSMB6, PSME3, PTBP1, PTCD3, RAD21, RALY, RANBP2, RBBP4, RBBP7, RBFOX1, RBFOX2, RBM10, RBM14, RBM17, RBM39, RBM4, RBM4B, RBMX, RCC1, RCC2, RECQL4, REST, RFC1, RFC2, RFC3, RFC4, RFC5, RIF1, RING1, RNF2, RNPS1, RPL14, RPL23, RPL7, RPS10, RPS3, RPS4X, RPS7, RTCB, RUVBL1, RUVBL2, RYBP, SAFB, SAFB2, SAP130, SATB2, SBSN, SENP6, SF1, SF3A1, SF3A3, SF3B1, SF3B2, SF3B3, SF3B4, SF3B6, SFPQ, SIN3A, SKP1, SLC25A5, SLC25A6, SMARCA2, SMARCA4, SMARCA5, SMARCB1, SMARCC1, SMARCC2, SMARCD1, SMARCD3, SMARCE1, SMC1A, SMC3, SMNDC1, SMR3B, SMU1, SNRNP200, SNRNP40, SNRPB, SNRPC, SNRPD1, SNRPD2, SNRPD3, SNRPE, SON, SPEN, SPIN1, SPINDOC, SPRR3, SPTAN1, SRCAP, SRRM2, SRRT, SRSF1, SRSF10, SRSF12, SRSF2, SRSF3, SRSF6, SRSF7, SRSF8, SRSF9, SSBP1, SSR4, SSRP1, STAG2, SUGP2, SUN2, SUPT16H, SYNCRIP, TAF12, TAF4, TAF4B, TAF6, TARDBP, TASOR, TFAM, TFAP4, TFCP2, TFDP1, TFDP2, THOC2, THOC6, THRAP3, TICRR, TIMELESS, TIMM13, TMPO, TOP1, TP53BP1, TPI1, TRA2A, TRA2B, TRIM28, TRRAP, TUBA1C, TUBB, TUBB2B, TUBB4B, TXN, U2SURP, UBA52, UBN2, UBP1, UHRF1, USP39, USP7, VCP, VIM, VPS72, WDHD1, WDR5, WIZ, XRCC5, XRCC6, XRN2, YBX3, YEATS2, YLPM1, YWHAE, ZBTB2, ZBTB33, ZC3H4, ZCCHC8, ZFR, ZFX, ZFYVE21, ZG16B, ZMYM2, ZMYND8, ZNF326, ZNF346, ZNF644, ZNF687
Column: 41467_2023_36968_MOESM3_ESM.xlsx-Sheet1-Gene_Symbol_1
Caption: at the replication origin28. We found that components of the pre-RC (e.g., CDC6 and CDT**1**)  Supplementary Data 1

Paper: PMC9985596
